Paper: PMC10774275
Gene lists read by software from the paper's tables and supplementary files (Rummagene). Names were converted to human gene symbols, whatever the organism studied; row order is not kept.

Column: 42003_2024_5765_MOESM4_ESM.xlsx-figure_2b-Epithelial_cells; 42003_2024_5765_MOESM4_ESM.xlsx-figure_3b-RelativeActivity
Caption: Sequence Read Achieve database (accession no. GES206332). All source data behind graphs in Figs. **1**  Supplementary Data 1
Genes (8): C12orf57 C7 C2 C9 C4A C5 C6 C3

Column: 42003_2024_5765_MOESM4_ESM.xlsx-figure_2c-p_val
Caption: Sequence Read Achieve database (accession no. GES206332). All source data behind graphs in Figs. **1**  Supplementary Data 1
Genes (844): IL7R PPP1R14A THSD4 HES6 TAGLN DNMT1 CD68 GDPD3 RHOV CLU NMB BEX3 LMNB1 EMP2 NUF2 IL18 SERINC2 NCAPH DYNLT3 PIGR PLAAT3 SAMD9 IFI27 WNT4 GRN NIBAN2 INSR H1-10 SPON2 MT1G SYNE2 TFF3 GAS2L3 SELENOP ELAPOR1 DEK NFIA KRT6A CTSB KIFC3 ID2 GPX1 KIF4A CPEB4 SLC6A8 ELF3 ANXA1 ARL4C IL2RB NAMPT TK1 YWHAH SCNN1B RGS1 SPINT2 KRT17 CEACAM1 GSN MBOAT2 DDIT4 SLC16A3 B4GALT5 MGP CCL2 GZMA TPX2 IGFBP4 TSHZ2 CDK1 HSP90B1 DUSP14 PRSS27 HOPX HELLS IGFBP6 POU2F2 RFC4 SVIL KLF5 ITM2A FKBP11 ISG20 C6orf132 SERPING1 CST7 C12orf75 H2AX RBM47 F3 ST14 MKI67 NMU SDC1 TIPE1 ARHGAP11A TGFBI S100A13 ATOX1 PHLDA2 CDA CKAP2 HCST TUBA1A LAMB3 GCLC TREM1 GRHL1 MXD1 TMEM45B NNMT CTSZ PMAIP1 NDC80 IL32 FOXC1 CD74 DST S100A9 SLC44A4 MCM6 PLK1 NR2F2 NCAPD2 NUDT1 ATOSA EPHX1 MAL DSP LPP NR4A2 IL1R2 CD3D CCR7 HLA-DRA FCER1G DLK2 CRYM ALDH1A1 BNIP3 GPRIN3 AIF1 REL SLC2A3 MMP1 LPIN1 GSTM3 CCL3L3 XAF1 C21orf58 TP63 ATP1B3 PCDH1 CSTA TNFAIP2 VIM KIF20B SAPCD2 PLD3 SOX9 LDLRAD4 CCL4 H3C7 EPS8L1 H1-4 SORT1 IL10RA BICDL2 CENPU RGS2 HMOX1 DUSP5 KIFC1 HK2 KIF11 G0S2 BASP1 PALMD RRM2 TPM2 DSEL ASPM LAPTM5 CD53 PLIN3 CHAF1A TYMS BCL2A1 SCGB3A1 ID1 CDCA5 NEURL1B PDE4C BMAL2 S100A10 PLAUR XRCC2 ARL6IP1 DEPDC1 HSPA6 OAS1 TXNRD1 CD3E ETHE1 RAB32 CTSS RACGAP1 SCNN1D SERPINE2 PLPP2 COTL1 HSPB8 DDIT3 CDCA3 CCDC34 PARD6B FST CITED2 EMP1 SLC20A1 FADS1 RAD51 PLEK MYO6 SRD5A3 CD59 NFIB AKR1C1 NDN ANKRD36C PHGDH ARID5B CD52 SRGN STEAP4 H2AZ1 CXCL8 SLPI JPT1 HMGB1 APP CXCR4 ZWINT CCL5 ZNF185 QSOX1 CSRP2 TIMP3 RANBP1 CDCA2 EPS8 ZNF331 LYZ GPR65 CYSRT1 CNFN S100A4 MCM10 TM4SF1 PELI1 RUNX3 MSLN CD63 TROAP ACAT2 CDH1 SSR4 TNS4 IMPA2 MX1 IGFBP5 PLK2 SGO1 DEPP1 LSP1 TSC22D2 ATF5 CAV1 TMEM106C NCCRP1 LGALS3 CLEC11A CDCA7 SELENOM SQLE GMFG AURKB CD2 SEC11C MMP7 FTL CENPK DUSP4 CEP55 GJB2 FEN1 HMGB3 KIF2C HLA-DQA2 PPL ISG15 CLEC2B ITGB4 ATAD2 TMEM176B TSPAN6 RNASE1 DHFR TACC3 LYPD3 SPRR1B CENPA NCAPG GBP6 NREP FKBP5 MDK POU2AF3 PRC1 MCM4 ITGA6 CCDC50 CD247 EVI2B ITGA3 CALD1 TMEM176A CENPE KRT6B APOBEC3A TSC22D1 UBE2C CXCL14 PSRC1 RRM1 EPCAM ECT2 UCHL1 GBP4 KRT14 H1-0 H2AC11 BUB1B HS3ST1 CRACR2B H4C3 IDO1 KIF23 ACTN1 CD69 NEK2 S100A14 LGALS1 NQO1 ADM CAVIN1 VSIG2 CLSPN SPC25 GOLM1 TUBB HMGB2 PI3 CAMK2N1 CDH13 H3C8 VSIG10L CRIP1 NABP1 NKG7 ADIRF RND3 FAM111B DIAPH3 GCLM CLDN7 SPOCK2 MYL9 FABP5 LYN FOXM1 NRP2 NTRK2 ASAH1 MYLK GLRX VEGFA HLA-DMA BCAS1 TYMP CTSD DBF4 KNL1 TUBA1C FBXO32 NTS PKMYT1 TOP2A ARTN SOX4 DUSP6 FSCN1 UACA TACSTD2 PDLIM1 CKAP2L GGH XBP1 TNFRSF18 ANKRD29 ASCL2 KPNA2 EHF MALL ALCAM HLA-DPA1 TGM1 CCL28 ERN1 APOL1 ANLN TMEM79 RAB11FIP1 PRR11 LGMN UHRF1 KRT8 NASP IFNG LY6E AQP3 A4GALT HCAR3 HLA-DQB1 MAP1LC3A RAB25 LGALS9 PSMB9 PCSK1N ALDH2 KRT4 DHRS9 METRNL CD24 NUCB2 SACK1D H1-3 PDGFA SCPEP1 MXD3 LDHA ATP1B1 PTPRF PIM1 LAD1 GJB6 RAB31 EPHX3 PSCA HLA-DRB1 IGFBP2 NR2F1 SESN3 SDR16C5 TMPO CCNB1 MCM5 BCL11A GINS2 C1R TNC CD8A MAFB CLEC7A GLTP CDKN3 H2BC15 PCLAF CTSV IL1A CDC25B CFD PTMS MACC1 UCP2 CD84 EPAS1 PDPN ASF1B SPNS2 TGFA SKA2 NDRG2 C1S GPAT3 SGO2 LY6K SOD2 SCNN1A ALDH1A3 DENND2C IL1B ESCO2 PLAAT4 H3C2 JUP PPIF S100A8 CDC20 DSC2 CXCL16 LGALS3BP KRT18 GIMAP4 PSAP LTBP1 SAMHD1 SERPINF1 CCNB2 UPP1 PRSS23 CD37 PRDX4 CCNG2 SMIM14 TGM2 TCF4 HES1 HBEGF FUT6 DLGAP5 TPM1 UBE2T H1-5 PTPRC UGCG SLC2A1 CBR1 LMO7 PLAC8 H2BC9 COXFA4L2 PEG10 MAD2L1 QPRT SLC7A8 MLLT11 PIK3IP1 DMKN MCM7 CCND2 GPX2 DTYMK EMP3 H2AC6 CENPF EIF4EBP1 ITGA2 CD27 PPP1R14B GSTP1 CMBL SELL CD9 CD55 HILPDA GMNN ASPRV1 BCAM HLA-DQA1 DUT PLAT DAPL1 PERP ECM1 ANXA2 SLC11A1 SMIM5 AKR1C3 DPYSL3 MGLL SERPINB1 H2AC20 MGST1 SORBS2 CKS2 S100A16 S100A6 HCAR2 CSTB MIA GAS6 CLDN3 EGLN3 MUC4 DEPDC1B KIF15 RHOD CCNA2 FAM107B ANXA11 RNASEH2A CCNE2 S100A12 HMGCS1 ORC6 NHERF2 RAB13 MX2 GPNMB KRT5 ANP32E H2AC16 ZEB2 PGM2L1 JAG1 SMC2 CCNF IKZF2 LAG3 HLA-DPB1 CHEK1 CLIC3 FERMT1 MARCKSL1 LMO4 MIS18BP1 SOX2 DSG3 TUBA4A YOD1 MSH6 CD7 RBPMS SFN EHD1 CENPW PTPRS PIF1 RRBP1 AHNAK MCM3 PALLD C2 CP CRABP2 TXN SKA1 TM7SF2 H2AC14 BIRC5 HERPUD1 SGK1 TFRC SPINT1 MARCKS ALDH3A1 KRT10 TTK IFI44L NUPR1 KRT16 LIMA1 DSG2 GTSE1 CKS1B AFDN AREG PLS3 RAMP1 CCDC88A CCL3 CARHSP1 ACTG2 EPHA2 COL18A1 GJA1 SPRR3 ATAD5 RASSF6 RBP1 E2F1 EFNA1 VMO1 RARRES1 CYP3A5 BST2 NME1 MAP1B IFITM2 TP53INP2 CDC6 HJURP PFN2 GBP5 MCM2 AHNAK2 PTGS2 ERO1A POU3F1 TNFSF10 CD3G NPW MAP3K8 SMC4 C19orf33 IKZF3 BUB1 PCNA C3 GIMAP7 AKR1B1 NET1 COXFA4L3 PIP PRDM1 CORO1A NPC2 LAMB1 BRCA1 HEY1 TCIM TTN RDH10 STMN1 WFDC2 DUOX2 ARHGAP11B IFI6 ATG9B RRAD EREG NDRG1 ATP6V1B1 IQGAP2 CTSC PITX1 GALNT5 DAPP1 MUC1 S100A2 CPE MT1E GNA15 ZNF426 IL1RN GMDS TYROBP SLC7A5 ANKRD37 SDCBP2 TUBA1B MUC16 PLEKHO1 FXYD5 SLC12A2 CCND1 DKK3 GLUL PLTP TTC9 KRT13 RSAD2 BLVRB CAPG GSTA1 S100P ITGB1 FANCI SERPINH1 WARS1 TRIP10 CTSH CENPM CAPS PBK FBXO5 BACE2 SOWAHC BIRC3 CCL4L2 IL2RG RAD51AP1 CDKN1A IGFBP7 TIMP2 S100A11 MT2A FAM3B ARL4D CKB HMGN2 FTH1 MAF STAT1 KIF20A BCL7A FAM3C KNSTRN ITGB2 GBP2 LAMC1 CDC42EP5 PTTG1 AURKA HMMR LTB RHOBTB3 NUSAP1 NECTIN2 KRT7 OVOL1 GPR183 ITGB8 TRIM2 SNAPC1 CDCA8 TMC5 ANXA3 ST3GAL4 TIMP1 SOCS1 RNF130 YBX3 CITED4 H1-2 IFITM3 HES4 LXN CST3 DTL B3GNT5 CDT1 POLR1F CDKN2B KIF14 MT1X MOXD1 HLA-DRB5 TXNIP ZG16B MYBL2 UBE2S HCLS1 FHL2

Column: 42003_2024_5765_MOESM4_ESM.xlsx-figure_3e-Unnamed_0
Caption: Sequence Read Achieve database (accession no. GES206332). All source data behind graphs in Figs. **1**  Supplementary Data 1
Genes (357): NR1H3 AHR NR1H2 KMT2D THRB STAT4 SUZ12 HMGB1 NR3C1 BARD1 APP USP22 FOSL1 STAT1 KDM3A MYOD1 KLF7 PAX1 NR1D1 ONECUT1 RARA ZNF217 VDR POU2F2 ZBED2 TDP2 IRF9 REL ATF7IP CBFA2T3 PPARA POU2AF1 PARP9 BACH1 CEBPG BHLHE40 SS18 EP300 ELF2 ZNF740 E2F3 SOX7 RARG MAFG NPM1 SIAH2 ZNF202 STAT5A RELA JUN BMAL1 POU5F1 PPARD CEBPB NLRC5 EOMES CUL4B GABPA PARK7 MED13 NONO IRF3 ING1 KLF3 MRTFA KLF15 KEAP1 PPARGC1A WT1 MYC CEBPA SPDEF RXRA TEAD2 BACH2 TFAP2A ID1 MAX JUNB PA2G4 SOX2 E2F1 IRF2 SMARCB1 NR0B2 NKX2-1 SNAI2 GLI2 FEV TCF3 HUWE1 MAFB PCGF2 SND1 KDM5B HNF1B SRF CBX5 DNMT3L GATA4 ARID1A ZBTB16 ABL1 EGR2 SMARCA4 SPZ1 NFKBIA LDB1 KDM1A ETS2 WBP2 GATA2 SP4 ID2 SOX9 FOSL2 YY1 DDIT3 SMAD1 MAFK NAB2 NFIC NR4A2 CBL EHF LEF1 IRF1 SP2 KDM2B GFI1 ATF3 IRF5 PDX1 NCOA3 IFI16 HOXA9 TCF7 CCND1 HLF TFAP4 ZNF148 RUNX2 TRIM24 NCOA4 GATA1 ETV1 SUPT16H FOXG1 TBX2 CALR CTBP1 SMAD3 CDKN2A PAF1 FOS ELK1 PSMD10 NR4A1 RB1 ZNF395 RORA NFIX TAL1 PPRC1 ARID3B XBP1 ELK4 TRIB3 ETV4 PML HNF4A ZNF750 MBD2 RXRB SP3 IRF7 SUV39H1 MSC ZDHHC7 AR ONECUT2 PPARG PLAG1 FOXC1 BCL6 EBF1 CBX7 CITED2 NOTCH1 KLF6 TSC22D3 PKNOX2 SOX11 EZH2 SREBF1 SMAD4 CTNNB1 ATF4 NACC1 NUPR1 ARNT KLF8 ELL2 TCL1A SP1 CD44 ESR2 NR1I2 GATA3 TCF12 SIM2 STAT6 MYCN TAF9 STAT5B RUNX3 TFAP2C TNFRSF13C FOXO4 PPP1R13L HDAC3 LMO2 POU2F3 ATF2 HOXA5 SMAD7 KLF2 KLF4 NFYB RARB TP73 KMT2A NR1H4 KAT6A ERG MRTFB PRDM16 YBX1 HOXA11 FOXC2 NFKBIB NFATC2 NR1I3 SMAD2 SPI1 GMNN ELF5 NHLH2 NCOA2 PAX5 NCOR1 NFIL3 NR3C2 UXT NRL HMGA1 MTA1 EGR1 CYP27B1 FOXA1 DNMT3A PSMC5 YEATS4 NFKBIE TFEB NKX3-1 BRD4 RUNX1 SSRP1 HIF1A MYB JUND HOXA10 NFE2L1 PAX7 VHL ELF4 IKZF1 GLI1 ETV5 PAX3 BRD7 TBX3 AIRE EPAS1 SATB1 PRRX1 NKRF PIAS1 KLF5 NRF1 CNOT7 ASCC1 ID3 HDAC11 CREB1 ESRRG PRDM1 BRCA1 TAF4 UBE3A MAGED1 GATA6 PGR TP63 HIC1 ETS1 NEUROG1 NFKB1 HLX TCF7L2 TWIST1 FOXA2 NFE2L2 ESR1 POU2F1 FOXO1 CDKN2C CREBBP NPAT DNMT3B DNAJB6 TCF4 IRF8 NKX2-3 IRF4 MAP3K10 SIRT1 TARDBP HDAC1 NCOA1 TP53 NFKB2 TEAD4 CBFB COMMD3-BMI1 HTATIP2 FOXO3 PIAS2 ZBTB48 SMARCA5 HMGA2 CARM1 HTT MDM2 EHMT1 STAT2 NFAT5 BMI1 ARRB1 SNAI1 STAT3 SKI SREBF2 USP21 DMRT1 MAFF

Column: 42003_2024_5765_MOESM4_ESM.xlsx-figure_3cdef-Unnamed_0
Caption: Sequence Read Achieve database (accession no. GES206332). All source data behind graphs in Figs. **1**  Supplementary Data 1
Genes (1472): HILPDA MESP1 RNF130 DDX3Y TRAM2 TRIM31 CEP41 TRIO SPR SLC44A4 PDZK1IP1 UCHL1 TMEM237 FAM217B BTN3A1 MTURN CRABP2 ADCY3 FYB1 BRF2 MCU CARHSP1 DCUN1D3 TMEM184B LY6D STING1 MAP3K5 SLC25A26 USP18 PRSS12 GK5 PLEKHG5 HOXB7 RNF207 F12 KLK7 ZNF275 MSLN TMEM127 ATF7IP2 SHMT1 LTB4R2 UGGT1 TMEM263 ADH7 RTN2 PRSS23 FEM1B AARS1 FOXA1 ABCA4 AP3S2 SPHK1 GDI1 CLDN12 GLIPR1 PCYT1A TFRC RBP1 C9orf40 BIK PAX9 TP53 RARRES1 MUC1 ZNF281 CP TCIRG1 PRSS22 EPSTI1 SNRPN SLC35F2 APOC1 C5orf63 BLTP3A IDH3B KCNK7 PRKAR2B SLC16A3 ANXA8L1 CXCR2 KCNMB3 GALNS FST MFSD2A DVL3 CDKN2AIP CYP4F3 ALCAM ANKRD29 FJX1 AQP5 IRX4 IL20RB RIN1 GNS CCDC80 RNF213 ABCA12 CEP290 ERLIN2 NMD3 GINS4 ABHD2 TGM2 ATP13A1 ZFHX3 HPS3 JDP2 PDK1 IFI35 BOC MON1A PXDN PADI1 TNFRSF25 NCOR2 GALK1 SUCLG2 FAM20B GPR107 ARTN GOT1 ASRGL1 FUT8 ZNF331 CCND2 SPAG17 ZNF618 SLC37A3 GSTO2 A4GALT TSPAN4 DAP SREBF1 PCLO LBH SLC7A2 PARP14 SLC12A6 LRRC4 RASSF6 C1QB TNFAIP2 WDR72 GCNT1 NFIX HSPA2 MEMO1 KPNA4 AIM2 MAPK12 TPPP PIK3CA NRCAM CEACAM6 HPCAL1 PLEKHN1 CRYL1 AQP3 PPP1R9A SCD5 MUC20 TNFSF10 UTP15 SIX4 CALML5 FAM43A AGR2 SAMD5 KLHDC7B LASP1 DLG1 RBFA JARID2 CHCHD4 EPHA4 RGCC HPSE TRIM38 TMEM176A LDHD VDR MLF1 ATP6V0E2 DUOX2 LRFN4 SENP5 NR1D1 CDKN2B PANX2 PLXNB2 SVIP IFRD2 ZMYND8 RAI14 GPR160 HSPB8 SNCA GRIN2D CLIC4 PALMD H2BC21 PMEPA1 CRTC3 SLC33A1 GBP4 FADS1 KCTD6 IL36RN ABHD3 PRSS27 KLF7 PLCD1 SERPINH1 PPIL3 KRT8 HOXB2 TUSC1 NFE2L3 SPINK5 RGMA RTL6 GCNT2 KLK12 AOPEP YEATS2 UGT8 TIMP2 MAGEA6 GJB4 KHDC4 TPM1 HSD17B8 ACAA2 DNAJB11 SLC25A45 KYNU FOXRED2 IDS MAGEF1 MGLL THBD SLC6A8 GFOD1 HDAC11 DNAJC10 PBXIP1 PLOD1 SEZ6L2 MYO6 SLC43A2 SRGAP1 RNASE1 HELB NCS1 LMTK2 LYNX1 COMMD2 STC2 SYT1 CUX1 TCN1 NF1 CA2 ANKRD13A DKK3 ZNF552 KRT80 VSIG10L FYTTD1 MAP2K6 C2orf68 XPR1 FAM174B SLC4A7 MFN1 SLC51A GRAMD1A STEAP1B PER3 PLXDC2 SELENOM DSC3 ARHGAP26 PLTP FBXO45 UTP14C CASTOR1 ICMT CSRP2 HOXA10 AK6 UHRF1 CASK LEMD1 INPP5K ENAH DHRS9 NSF SNX24 TAP1 CCL5 BCAM SCRN1 MOK UBE2L6 SP140L LRRC8B FNDC3B PLAT NSMF RAB11FIP1 ISG15 GOLM1 ECE2 ADD3 DOC2B BARX2 INSIG1 POGLUT3 ABCC1 HLA-DPB1 ADH1C EGFL7 H2AC6 NHERF2 CBX6 BACE1 RILP PDLIM7 TNS3 PPM1L PLEK2 ABCG1 EIF1AY DIP2B ADAD2 NFIC ALDH4A1 ACOX2 SLC35C1 OAS3 FAM50A TWIST1 RGS1 C15orf61 NBL1 NDUFS7 ME1 TMC4 KRT31 GPR155 CLDN3 MYO1E PDE8A TMEM125 SPIRE2 PHC3 TAMM41 TMC6 AVEN TSPAN15 PLS1 ABAT IFI6 ESPN RAB3B RAB3IP TTC14 GALNT6 ADRB2 ACADSB TIMELESS SERPINI1 SERPINB11 FADD PDGFA RBM38 TM2D2 CCL2 CRACR2B SIAH2 IPMK PRXL2B DTX3L ATP13A3 GPAT3 BCL11B DUOXA2 SNTA1 DENND2B NPW PRR15L APOL1 BTBD3 ATP10B GLG1 S100A7 CRYAB SLC8B1 S100A12 HEY1 CDC42EP2 PARD6B TMEM44 PLEKHG7 DDHD1 SPRR2D PIK3R3 TXNRD1 DALRD3 AVL9 MYO1B MBNL3 RGS12 SOX15 NT5DC2 CFI PSME4 PNPLA2 LYN PRKCI TINAGL1 H3C10 PLPP5 PRAME PARVB TPST2 MRC2 AKR1C2 SNCG TMPRSS11B CFAP68 GDF15 LRP8 IFI44L KCNE3 TSC22D2 GMIP RNF217 TENT5B SLC11A2 XXYLT1 AGBL5 DEPP1 GFM1 APOBEC3A RELT OAS1 PLD1 CPM CASP7 LSR PIP4K2C WWTR1 MIPEP VSNL1 VWA1 LIM2 CBFA2T2 TAPBP MAP4K2 BMAL2 EGFL6 VSIG10 DHX36 FURIN OCEL1 AZGP1 ARRB2 KRT15 PCSK9 MYH14 ALDH3B1 PLXNA3 DNASE1L3 RAPGEF5 RALGAPA2 CTSA TDP2 PLEKHO1 BEX4 GBP2 IFIT1 ARHGEF2 PDLIM4 SLC2A4RG INKA1 FAM222A DUOX1 ID4 TMPRSS11E H4C8 PRSS21 SULT1A1 CCDC88B TCIM NDN RAB32 BCAT1 DRAM1 GCH1 THAP12 PLK2 KRT78 KMT5C SCNN1B COMMD8 MAFB TARBP1 MBTD1 ZNFX1 LCLAT1 PGM2L1 DCUN1D1 GNA13 DIPK2A MEIS2 C2CD2 KRT16 BPIFB1 CXCL8 LRRC8D ATP11C C2 B4GALT5 IGHMBP2 POC1B ZDHHC9 SLC25A36 RASA2 DHX57 THG1L RESF1 CYP4B1 MET WIZ ETV2 NETO2 PRKD3 METTL27 BCAS3 BST2 ROGDI RICTOR TNC CHPF GRHL3 RAB38 RGS14 MYL11 PARP9 HLF TMEM45B SLC44A1 ARL4C BBOX1 IFT74 COL4A2 EPHB6 LAMC2 AKR1C3 SMIM22 ALDH9A1 GADD45B ADGRE5 MYO9B PTPRH APMAP TOR4A PLP2 NOS1AP CHML ANKRD65 NEDD9 KRT4 FZD8 CTTN DUSP7 LYPD2 CPD LMLN METRN PSMB9 TRIM11 KHDC1L TSPAN1 SMURF1 AADAC SLC13A4 GBP6 DEGS2 RBMS2 RSRC1 GNLY PSTPIP2 ADAMTSL4 PLLP STK38 CYP1B1 P3H2 SCD SLC46A3 SEC14L1 MMP15 FLG DOCK5 IDO1 PTGES EXOC6 ABCF3 SMURF2 LMTK3 SLC39A2 ABHD17C STK38L NCOA3 CES1 YIPF4 BRD4 ZNF587 UBE2D1 NTS ZP3 SLC16A5 LSG1 DIO2 SERPINB2 ZHX1 SHROOM2 GCLM APCDD1 EPS8 UTY HPF1 EMC10 SMIM3 NUDT12 IFT80 TFF3 SCNN1A ISOC1 ENDOU SPARCL1 IGF2BP3 COTL1 C9orf152 ALDH3B2 RPUSD4 ASAP2 CDKN2C ALDOC TSLP NADSYN1 ERV3-1 TPM2 LARP6 MUC21 PAK2 SENP2 SFT2D2 EDEM3 EPPK1 ZNF75A GABRP SIAE MTHFD1L VAV3 HELZ IFITM1 EPHX2 ZNF664 TP53AIP1 RAET1E LTO1 PLEKHM1 PSD3 IL1R2 CLCA4 HOMER3 BASP1 GAMT FARP1 TMEM63A ZFY KCNK1 THSD4 MAGT1 PLCE1 WIPI1 RASD1 CA12 LPAR6 FUT6 ASMTL AKAP17A VPS18 NMB NCEH1 IMMP2L PIK3IP1 CENPP ALMS1 VRK3 P4HA1 NOMO1 UBE2H SEMA3C SLC18B1 GSTA1 GATB KRT13 SMPDL3B S1PR4 BCL2L11 NYNRIN SNAI2 UPK1B ZSCAN18 DNMT3A ULK1 B4GALNT3 STAT2 EHD1 MUC16 KLK8 TANC2 HES6 JMY KRT6C PPARD PPP1R16A NLRC5 SAMTOR HOPX BLMH BTN3A2 DNAJC17 SPATA2 UVRAG ESYT2 PTPN18 CTNNAL1 GATA3 CASP14 GATAD2A PLD3 TNFRSF18 NSG1 HCAR3 IFI44 NEU1 NR6A1 ACAP2 CLCF1 SMYD3 NPC1 EVA1B PC GBP1 PTGS1 MICALL2 RUNDC1 STK17B GSTA3 SAMD9 NOTCH3 GPR15LG SPON2 HIF1A IQCK TSKU SIX1 PLEKHS1 PROSER1 SPP1 ADAM17 NDST1 TMEM129 CLEC7A TJP2 PLGRKT SLC37A2 TSPAN13 KRT17 HMOX1 KRT7 MPP7 CTSV ADAR PHYHIP PLOD3 SFTA2 BCAS1 LAMB1 PAQR5 PLBD1 SSR3 ARFGEF3 MX2 PNCK CD177 ARHGAP27 SLC6A4 POLR2H CRAT OASL STXBP6 DLK2 SLC35E2B RAB6A NLRP2 EIF2AK3 CALML3 ZNF462 ASXL2 SLC67A2 OAS2 PINX1 ARHGAP8 XRRA1 E2F3 CHST2 FBP1 PIP4K2A IMPDH2 ATG10 SLC43A3 PPP6R3 LRRC61 ARL4D SERGEF C2CD3 SSBP2 ARFGAP3 TMTC4 PKN1 PARD6G SETMAR LY96 SCARA3 HMGN5 AKR1C1 CDH1 FAM168A IGF2BP2 ABCC5 QPRT EGLN3 ENTPD6 SOX6 COL17A1 MDK GEMIN8 MAL ZIC2 USP54 SPRR1A TMC5 PNLDC1 BAIAP2L1 PXN LMO2 CKMT1A SPRR2E PLCD3 DEFB1 NCOA1 CEACAM1 NADK NEDD4L PLSCR1 HS3ST6 EAF2 ERO1A S100P SERPINE2 HLA-DPA1 CD276 IL18 LPP MARCKSL1 CHKA TEAD2 TENT5A HOXC10 B3GNT3 NIPA1 TTC39B ABL2 CPPED1 MSRA P2RX4 AGAP1 SLC1A3 LRRC8E TMPRSS2 TPST1 PIGS GLMP UGGT2 AP3M2 DSE YJEFN3 ALDH2 DAPL1 ANAPC15 TBL1XR1 BCAS4 FBXL20 HS3ST1 RAMP1 EIF2AK2 C1S ATG16L2 PEG10 XAF1 CAMK2D SEC24D CCL4 NUP210 VPS8 ZSWIM4 HOXC9 GJB3 LGALSL TFCP2 HMGB3 PDHB GPR153 PLOD2 MOXD1 ATP11B RMND5A SOX7 TMTC3 NDRG4 MAP1LC3A TMTC1 SYT8 MMP28 NR2F2 B3GNT2 KLF10 TF CD36 RHOBTB3 SLC2A1 PPP1R2 IFIT3 SMCR8 AKAP13 LPGAT1 SH3RF2 FGFBP2 H2AC8 MTAP KIZ BAG2 PDE4C TSPAN5 SMIM1 ACAT1 FAS SAP30 UCP2 ANXA3 SFXN5 NPLOC4 MISP MAF PHLDB2 LRRC75A MYLK EXPH5 KHDRBS3 FGF11 CAPN12 EGFR HK2 GPRC5A PRSS3 CBR3 HLA-F CD52 HSD17B4 SRPX2 WDR81 ICAM1 SUSD3 EPCAM PAM GPX2 CYP11A1 ELOVL5 ECT2 PSAP NCBP2 CHRM3 SLC39A8 CES2 OCA2 ELOVL6 TNFAIP8 NCBP2AS2 UBN2 F11R PPP2R3B ECI2 ERBB3 PSMD2 RAD50 APOL2 MT1G WLS UFSP2 HPGD PSMA6 LRCH3 GYG1 ADIRF EGR3 SLC16A6 POU3F1 KCP CLEC2D SPA17 WDR24 HELZ2 RASAL1 ZBTB38 CPLANE1 POU2AF3 ZNF219 GYPC MAPKAPK3 MT1X ADAM9 CDC42EP3 SEC61A1 SPAG16 CHST11 COXFA4L3 NFE2L1 SDF4 SORD WFDC2 TNS1 ELAPOR1 KLC2 RAP2A RTP4 TMEM132A NCF1 MXD1 MYH10 GLRX LTB4R TP53INP1 POLR1E UBD DYNAP ATG9B COL4A1 DNASE1 STAT1 ACLY TMEM91 FAM3B HEATR5A ISYNA1 SLC12A7 ATP13A5 ADGRG6 LYSMD2 JADE2 KIAA1958 GFPT1 MSI2 P3H4 ALDH1L1 KCNJ18 TPCN2 TYMP KIF3B TMEM45A BNIPL LCN2 PGPEP1 PFKFB3 FRMD8 HCLS1 ATG13 RHOQ FAM241A PLBD2 FLNB PYCR1 ASPRV1 TNK2 TM9SF2 CD99 RRAD SDCCAG8 SCCPDH GJB6 DLX5 PARP12 BID CD99L2 ATP13A4 FAM20A APOD SCIN SLFN5 ABCC3 IGFBP7 SAMD9L HAS3 TMEM120B FAM110C SBSN SLC6A14 CPT1A ILRUN FGFR3 PIK3R1 ATP11A NAT14 FUCA2 SLC35A3 HIVEP3 CEACAM7 OLFM1 CHPF2 ARHGAP4 CDC42BPA ERMP1 PI3 LSP1 MYL9 TRPM4 INSR MIB1 CRIP1 VCF2 LMBR1 TMEM43 CNPY3 SPRR2A TCF7 PDSS1 IGFBP3 CTSC ATR TMPRSS11F MCM8 LCP1 TMEM220 STOM KIFC3 CCDC71L LGALS4 PRKCE QSOX1 GPM6B PGAP6 SPRR1B H2BC5 TMEM37 PLEKHG3 CEACAM5 DUSP5 ITGB8 CRACDL GXYLT1 ZNF101 ADAM12 SMG7 H1-2 PATZ1 ZFHX4 KLHL24 SLC25A12 XBP1 CCL26 PDE7A ZNF318 ALOX12 CD68 EHHADH DDB2 GZF1 LRP3 ZNF512 CTDSPL XPOT TYRO3 RHCG SERAC1 DRC9 FMO3 FUT3 SELENOT ZNF117 TGM3 MAB21L4 PITPNM1 G6PD PRKCZ ASB7 RPA1 CBLB ATP2C1 ZNF592 EDN3 BCL2L1 RUBCN RBP7 ARMCX3 TRPV4 CRCT1 EPHB3 HEXA UBXN7 ASNS EPB41L2 TMEM260 PTPRS COL18A1 GCLC ALDH3A2 ESR1 DLL1 SLC40A1 LPAR2 BRAF ZNF518B SIGLEC11 PABIR2 SYTL4 ZFAND6 XPC EPHB2 SEL1L3 MFAP2 RAB20 COL14A1 UNKL RAB31 BNIP3L CAPS GOLIM4 KCTD20 CYP3A5 GJB2 MUC4 ATP9A ADGRL1 SLC30A6 C12orf56 RNF114 EFNA3 AREG NDUFS4 MFHAS1 TYROBP CALU ITPR2 MEST GK USP13 C3 ZC2HC1A PDIA5 FGFBP1 TRIM7 APOL6 ISG20 TUSC3 DYRK4 LIMD2 CAPN5 MAP3K9 KDM4B PDPN ALG3 RRP9 GALM CRB3 BAG4 MLXIP MYL5 PFN2 GAS2L1 FGF12 GPR180 C1QA EMP1 KLHL5 MSRB1 H1-0 SLC25A6 HLTF CORO1A SLC44A5 MGAT5 IFNAR2 DHX40 NIPAL1 CYP1A1 GTPBP6 MTHFD2 DLAT ZDHHC2 NUDT2 CGN SLC27A5 SLC7A11 SUPT7L SPRY1 AGRN LAMC1 RORA GTF3C2 ARSJ DSG2 LPAR1 SLC52A3 SHROOM3 CXCL16 ETS2 DDX60 TRIM56 CLDN1 NAPEPLD CPVL IL32 TMEM176B PEX14 SERPINB4 PUM3 AKR1B15 CDKN2A GSE1 LIPH PKP2 SYNGR1 KLK6 CRIP2 DHCR7 PPFIA1 KLC3 CMBL ZMAT3 PLAAT1 ECM1 RASSF9 TGFA VASN DUSP16 ITM2A ETV4 CIDEB BMP7 SNX31 AKR1B1 ATP2B4 PLAAT3 RIC3 ST6GAL1 LPIN2 FRK KDM3A IRS1 FAM25A NICOL1 SRGN RHOF ACSS1 CYP4F11 RAB7B GLIPR2 ATP6V1C2 CTTNBP2 VOPP1 SLC26A2 FXYD5 FAM174A MAGEA3 CRYM HNRNPU RDH10 C1orf226 WARS1 LGALS1 FGFR1 NAAA B3GALT6 MAP3K14 MELTF CAPNS2 SLC15A3 DAG1 DEPTOR NAPB CDC14B ITGA2 WNT5B IRX2 DEGS1 PTN FHL2 TCHH ALDH7A1 CABYR CADM1 SPAST TFEB COXFA4L2 GRAMD2B PTPRK TP53INP2 SLC60A1 FAAH2 ZNF296 IGFBP6 PTPN6 TMEM41A FMR1 CD3D H2BC11 SESTD1 PLCB1 SPRED1 SCARB1 PDIA4 SRRM3 ELOVL4 EML3 YPEL2 SDHD FAM107B QDPR XRN1 RIOK2 KIT WDR54 GSDMB CXCL17 CEMIP ACTR3C ABCD1 CREB3L2 SLURP1 GAL RNF103 IGF1R POU2F1 SAP25 NMU FABP5 DUOXA1 ZNF274 ABCA13 BNIP3 LTBP1 CALB1 DENND1B PLEKHA2 LIMK1

Column: 42003_2024_5765_MOESM4_ESM.xlsx-figure_4c-Unnamed_0; 42003_2024_5765_MOESM4_ESM.xlsx-figure_4d-RelativeActivity; 42003_2024_5765_MOESM4_ESM.xlsx-figure_6c-Unnamed_0; 42003_2024_5765_MOESM4_ESM.xlsx-figure_6e-RelativeActivity
Caption: Sequence Read Achieve database (accession no. GES206332). All source data behind graphs in Figs. **1**  Supplementary Data 1
Genes (7): C5 C2 C6 C9 C4A C7 C3

Column: 42003_2024_5765_MOESM4_ESM.xlsx-figure_5c-Unnamed_0
Caption: Sequence Read Achieve database (accession no. GES206332). All source data behind graphs in Figs. **1**  Supplementary Data 1
Genes (6): C5 C2 C6 C7 C4A C3

Column: 42003_2024_5765_MOESM4_ESM.xlsx-figure_7b-ligand
Caption: Sequence Read Achieve database (accession no. GES206332). All source data behind graphs in Figs. **1**  Supplementary Data 1
Genes (112): CCL19 CCL2 POSTN FGF17 SPP1 TGFA C3 FGF16 CCL18 FGF18 PROS1 PGF CCL3 PLG CXCL8 CTSG CXCL16 SEMA3C PDGFA FGF2 PRSS3 CXCL5 CCL11 MDK CCL27 FGF1 FGF9 CCL3L3 ANGPTL4 CXCL12 CCL23 IGF1 CCL25 CCL21 PF4 CCL14 BTC FGF5 NAMPT OSM CXCL11 CCL28 CALCA IL34 CXCL3 CCL15 CXCL2 FGF19 TNFSF12 CXCL13 CCL24 CXCL10 FGF22 IL16 PRSS1 WNT5A ADM PPBP TNFSF14 SEMA3F EGF SEMA3G PF4V1 SEMA3E VEGFC CCL17 TNFSF13B CCL8 CCL13 MIF CALCB FGF20 WNT5B CXCL6 CCL26 ANGPT2 FGF8 PDGFD PTN VEGFA ANGPTL7 SEMA3B VEGFB CCL4 FGF7 PRSS2 AREG GAS6 CXCL9 FGF10 C5 CSF1 SEMA3D ANGPTL2 PDGFB ANXA1 CCL20 ANGPT1 F2 WNT11 EREG PDGFC ANGPTL1 IGFL3 FGF21 CCL5 LGALS9 CCL7 GZMA IGF2 SEMA3A HBEGF

Column: 42003_2024_5765_MOESM4_ESM.xlsx-figure_7b-receptor
Caption: Sequence Read Achieve database (accession no. GES206332). All source data behind graphs in Figs. **1**  Supplementary Data 1
Genes (84): AXL CXCR6 IGFLR1 F2RL1 TNFRSF13B FPR2 CSF1R FLT4 IGF2R FZD4 CCR10 MCAM PTPRC F2RL2 FZD7 CCR5 TNFRSF13C SDC3 CXCR4 PDGFRB FZD2 PDGFRA FZD5 CXCR3 KDR NUCLEOLIN ALK CCR7 CD44 HAVCR2 ACKR2 C3AR1 CD4 CCR1 FGFR1 TNFRSF17 FZD10 LILRB3 CCR6 FLT1 FZD8 CR2 TNFRSF12A CXCR1 INSR CCR2 PARD3 TLR4 CALCRL TEK CDH11 ERBB4 FZD3 SDC2 CALCR ACKR4 CXCR2 C5AR1 FZD1 SDC1 PLXND1 FZD6 CCR9 MERTK IGF1R FGFR3 FPR1 FGFR2 TNFRSF14 ACKR3 F2R F2RL3 FGFR4 CXCR5 CCR3 LTBR TYRO3 LRP1 CDH5 EGFR ACKR1 FZD9 PTPRZ1 CCR4

Column: 42003_2024_5765_MOESM4_ESM.xlsx-figure_7c-gene_a
Caption: Sequence Read Achieve database (accession no. GES206332). All source data behind graphs in Figs. **1**  Supplementary Data 1
Genes (230): EREG COL5A3 COL21A1 LTA MIF CXCL10 COL3A1 FCER2 SEMA7A EPHA4 TNFRSF13C CXCL12 ACKR2 TNFRSF10A PDGFRA SAA1 ERBB3 PLD2 EPHB3 DPP4 NOTCH2 CXCR3 CCL3L3 LTBR ICAM3 TGFB1 TNF CD40 TFRC TIMP1 COL6A3 COPA SELE FGFR2 THY1 FGF7 ADORA3 TNFSF15 APP PECAM1 CD80 DSC2 CCR6 COL6A2 CD72 SPN CMKLR1 LAMA3 TNFRSF13B ICAM2 KDR HLA-E CXCL13 COL12A1 COL9A3 NRP1 CD40LG ICAM1 COL6A1 FLT4 NOTCH1 CCR1 HLA-F SCGB3A1 WNT5A TNFRSF1B COL4A1 EPHB4 EPHA1 PTPRC ACKR3 CXCL8 PDGFRB NRP2 FGF2 TNC DLL1 CXCR2 PTN COL5A1 ADORA2B EFNA3 PDCD1 PROS1 IGF2 CXCL2 SEMA4A COL1A1 TNFRSF17 IGF1 PGRMC2 HLA-DPB1 CCL5 CCL21 CD74 CD46 DSG2 EFNA4 CCL2 TEK EFNA1 COL14A1 HLA-DPA1 CADM1 ALOX5 CEACAM6 CD99 EFNB2 KLRB1 CADM3 CCL19 ICAM4 PLA2G2A CD47 FZD6 AXL CCL4 MERTK PODXL GDF11 EPHA3 PLXNB2 NOTCH4 COL27A1 F11R WNT4 TNFRSF10B PLXNB1 FAM3C BTLA SIRPA THBS1 ICOSLG TGFB2 CXCL3 FLT1 LRP6 SPP1 FAS EPHB2 CEACAM5 VEGFA CTLA4 LGALS9 COL15A1 CD8A IFNG TGFB3 CD44 NOTCH3 EPHB6 COL18A1 COL7A1 NAMPT CSF1R HLA-DRB1 CD2 GRN PLXNC1 MET ANGPT2 LAMC1 CEACAM1 LAIR1 COL16A1 BMP7 LAMP1 COL17A1 PDGFB FBN1 CD1D EFNA5 LGR4 NRG1 PLAUR CDH1 SELL CD28 COL8A1 ANXA1 COL1A2 HLA-C FCGR2A COL5A2 TNFRSF1A CSF1 JAM3 CXADR CXCR6 MDK CCL3 FN1 FGF18 WNT7B LRP5 CD55 ESAM NCR3 CXCL5 VCAM1 JAM2 PDGFA ADRB2 COL4A2 CCR7 FPR3 BMP2 EPHA2 COL8A2 TNFSF14 FGFR1 JAG1 FFAR2 BDNF RSPO1 HGF FGFR3 CXCL17 CCRL2 CD6 F10 CRTAM TNFSF12 DLL4 SELP EGFR TNFSF9 CD52 C3 IL1B

Column: 42003_2024_5765_MOESM4_ESM.xlsx-figure_7c-gene_b
Caption: Sequence Read Achieve database (accession no. GES206332). All source data behind graphs in Figs. **1**  Supplementary Data 1
Genes (212): COPA CD34 SEMA4C OSM TNFSF9 EPHB3 PTPRZ1 NOTCH1 SORT1 CD86 PLXND1 SLC7A1 ALCAM AXL NOTCH3 IGF2R LCK ARF1 CXCL5 SIGLEC10 WNT5A ESAM GAS6 EFNB1 FGFR3 COLEC12 CCL4 CXCL16 PTPRS CLEC2D CKLF LRP1 EPHB2 CD274 ENTPD1 CCL18 SEMA3A VEGFC LIF DSC3 BMP7 CXCR2 FLT4 FAS ALOX5AP NETO2 PTPRK ACKR1 VEGFA VEGFB EPB41L1 CD38 CCL13 NOTCH2 MRC2 ANGPT1 F11R SEMA7A ICOS CD80 CXCR4 SEMA3C TGFB1 LTBR LILRB2 EPHA1 MS4A4A FAM3C EGFR PDGFRA TNFRSF1A FGFR1 FPR2 FZD1 WNT4 CCL3L3 C3AR1 EFNB2 FZD2 LSR TEK PDCD1LG2 KLRC1 EFNA5 SELE MARCO SLAMF1 P2RY6 TNFRSF25 FAM3B HAVCR2 DPP4 LTB PILRA SPN CR2 CD40LG CCL19 APP KLRC2 ADGRE5 TNF CADM1 CCL2 LILRB4 IDE MRC1 HGF CXCR5 CEACAM5 LILRB1 FZD4 TNFRSF14 DAG1 PDGFRB CD44 RSPO3 CEACAM6 CELSR2 FLT1 RARRES2 SEMA4D ITGAL SIRPG BMP4 CCR5 TGFBR3 CEACAM1 EPHB4 BAG6 DLL4 TNFRSF9 SIGLEC1 XPR1 JAM3 SELPLG PTGER4 ROR2 TNFSF13B IL1RN CCL14 ACKR4 IL1B NOTCH4 PGF FPR1 EPHA4 TNFSF10 CCL3 PDGFD CXCR3 IGF1R SMO IL1A CD47 CCR1 CSF1 ANTXR1 HEBP1 SELL JAG1 JAG2 CD22 CXCL9 GDF7 IL10 EPHA3 CD209 BMP2 CD24 PDGFC CD58 CNR2 CADM4 PTN SEMA3F FPR3 OGN MIF AREG ADRB2 EFNA3 IL15RA SLC1A5 EPHA2 CCL20 TNFRSF12A NRG1 CXCL12 CCL5 GPR35 FGF7 NTRK2 GRN CD83 SIRPA SORL1 DSG2 MET CCR7 GLG1 KDR TGFA FGFR2 CD1D LGR4 EFNA4 HBEGF HLA-E TNFRSF1B CCL4L2 FASLG
